Paper: PMC11639890
Source: Rummagene, which extracts columns of genes from supplementary tables. Genes are given as human symbols even where the study used another organism, and not in the table's order.

Column: cmar-16-1733.nxml-Table_1-Gene_Name
Genes (5): GAPDH, MAP2K2, CTSB, CDK7, CDK5R1

Column: cmar-16-1733.nxml-Table_2-Cytokine
Genes (15): IL2RB, SIRT2, IL24, SLAMF1, CXCL9, CXCL8, CCL2, IL10RA, LTA, IL6, IL10, CXCL6, HGF, MMP1, CD5
